Paper: PMC8401190 (part 2 of 3)
Gene lists read by software from the paper's tables and supplementary files (Rummagene). Names were converted to human gene symbols, whatever the organism studied; row order is not kept.

Column: 12943_2021_1405_MOESM3_ESM.xlsx-mg-c
Caption: (both for mutation and expression) to all the available genes (~ 18,000) (Additional file **3**)  Additional file 3
Genes (1625): OR6K3, HLA-DQA1, CHTF8, MMP9, TCEA1, PAGE1, RCE1, DYDC2, KRTAP4-2, FGFBP1, LGALS7B, AUH, SMCO2, HSBP1, OCIAD1, ZNF17, RAB27A, ZNF146, SERHL2, ATP6V1C2, OTUD5, TBX6, GPR148, SULT2A1, MUC22, RPL22, TXNDC12, FAM117A, TRIM56, GOLGA8R, MRPS21, MAPK7, ENDOG, SLC3A2, PIN1, SLC15A1, RPS16, POLD4, RAD51AP1, EVI2B, ALYREF, UBQLNL, GLIPR2, CCDC12, TAS2R40, MVB12A, OR9G1, MRPL4, SFXN5, ZNF589, RPL36AL, TMEM256, SLC36A4, TSPAN33, CREBRF, NR1I3, TBCB, KRTAP13-3, THBD, PSAPL1, CCR10, KRABD4, RAG2, TCEAL6, KCNE2, XCL1, MRPL18, EXOSC2, OR51A2, SIGLEC8, GFUS, LYSMD4, YDJC, KRTAP17-1, ELOA, CITED2, PPA1, CMA1, GOPC, GNGT2, MIOX, FBXO16, BYSL, TTC39A, HSF2, RPRML, COL7A1, ZBTB45, GOLGA8N, FAM174C, EBNA1BP2, DEFB128, CLDND1, EIF2AK2, FKBP4, HIGD2A, DEFB113, METTL21C, LCN2, MRPS26, EFNA3, BARX2, SNF8, GCNT4, CSNK1G1, HMMR, SLC25A29, DEFB116, KATNB1, CGB8, FHL5, RNASE12, TECRL, PRR9, MILR1, SRSF9, LAMTOR3, APOBEC3G, H2AP, CD300C, LILRB1, OR8D1, SERPINA12, FOXRED1, NKX2-5, ZNF675, SDHB, DPPA2, PABIR2, OR11H6, IL20RB, TTR, PRDM7, CD3E, MRPL35, OR2L13, NRGN, DNAAF8, PRXL2A, PPY, AGMAT, DNAJB8, BTF3, TIA1, GSDMC, CD86, PTN, ARL9, GMFG, DOK7, GABARAPL2, IGFBP3, PDE6D, VPS13C, ZNF587, UROS, ZNF660, IFT88, IFITM5, PERM1, ADM2, OR4K15, AKIRIN2, PNMA1, RPL17-C18orf32, NUDT3, HMGB3, NUDT18, ORMDL1, RNF43, TXNDC17, MICOS10-NBL1, HSPBAP1, DUSP10, PLEKHF2, C1QTNF7, EPHA2, TTC23L, PTS, INS, ACOT1, LYG1, SPATA46, ZNF30, AP4S1, REL, CES5A, CD99L2, PCDH17, KRTAP5-11, CDKN2A, PDZK1IP1, CBLL2, PPP1R14D, LGALS13, TMEM240, SBSPON, MED1, SMARCA4, FCHSD2, TGM2, EPPIN-WFDC6, SLITRK2, MCFD2, FIGLA, PDCD5, CD19, DRG1, CCN6, CNIH1, EFNA1, NRG4, CRYGN, OR51I2, CNGA3, DHRS7C, ACKR4, RAB26, PTMA, ADO, C22orf42, FCER1A, TCOF1, RFLNB, SLC46A1, MRPS25, TAS2R13, IFT52, RASSF7, OR7G1, CLEC11A, INKA1, GPX5, NME3, SAP18, CARD18, THAP3, FAM47E, GOLM2, SNRPE, RSPH14, INA, NAT9, MTMR2, DAZL, KRT6C, ACSM6, ADGRL1, KRT33A, SNURF, FOXE1, STK16, SLC50A1, STRC, HSPA8, ZNF510, SPSB2, RPH3AL, ZSCAN5C, CLEC4G, CAPN3, LIN52, CRH, FBXW9, PYCR1, NUTM2E, TDRD12, GLRX, CFHR4, CPLX3, KRTAP21-1, FAM25A, RAB8A, STAG2, TNS1, LARP1, GSDMA, APOBR, SLC12A7, PPIP5K1, PICALM, PRND, FAM162A, WHAMM, TGIF2LX, VCX3B, LDAF1, NEDD8, OR52I1, ZNF112, BLOC1S6, BARHL1, CDC37, FAM117B, OXCT1, CLDN14, CCL16, NXPH4, TMEM268, NINJ1, SF3A2, MUC13, SLC15A3, MRPL12, TENM2, TRMT10B, CFAP61, MTMR1, OR1E2, SLC35B1, VAPB, VN1R4, TRIM64B, PRR23B, CDCP1, GJD3, SERTAD2, SUMO4, ZNF837, CYREN, VENTX, STAT4, L3MBTL4, ZFYVE28, SNAPC5, CIROZ, SUOX, TMPRSS2, ELAC1, MORN2, TACSTD2, LYRM7, SPATA6L, IFT22, TRAF3IP2, OR52E6, MAGEB2, RMDN2, R3HCC1, GIMAP7, NUTM2G, PPP1R3G, LCN12, NME1, ZKSCAN4, ING2, S100A13, PDE11A, TRAPPC3, TMEM125, FHL2, ZC3HAV1L, STIMATE, TANGO6, CASP12, SCN2B, SST, TAF4B, KRTAP6-1, DUSP3, SUV39H1, KRTAP4-4, PLA2G2D, SFN, TBC1D3F, TRIM6, PAAF1, SPANXD, DOK1, EMILIN2, CXCL17, CEP15, FAXC, FGF16, APOC4, TDRD15, PRAMEF12, CDCA7, MRPS15, PLAGL1, COX19, TRIB1, RELL1, CD69, SLC25A30, RBFOX2, NIT1, RIT2, PGPEP1L, KRTAP9-1, ZNF28, KCNJ13, OR10R2, MRPL17, GSTA3, RASL11A, CD300A, MRPL1, RPAIN, RGS9BP, C3orf80, CASKIN2, ZNF235, SOX13, HMGN5, IMPA2, VMA12, DMRTC2, HOXA10, TAS2R20, TAS2R14, HESX1, BNIP3, IL17D, CPXCR1, PFDN5, ENSA, SPINT3, HACL2, NOPCHAP1, CR1L, IQCC, TSEN34, ERMN, NPC1, PHPT1, NHLH1, SLIRP, CDC42SE2, SURF6, RB1, RNH1, RIPPLY3, PSME2, CDK2AP2, CMTM7, OR4F17, CST3, NDUFB1, CLEC18A, LEMD2, PRPS2, PILRA, HDGF, CDH2, NRL, TMEM126A, STK33, LRRC61, HGH1, VAMP1, SIRPD, CHCHD7, HES5, ZNF534, ZNF23, GLB1, TMEM235, ALKAL2, INPP5K, OR8B8, PTH2, LNPK, NPPC, MS4A18, PDPN, CLEC2B, CD160, TAMALIN, OR8K1, INTS3, TMCO2, NMS, GOLGA6L1, MT-ATP6, SLC25A4, CTU2, GDF7, HHLA1, ELAPOR1, ANKRD33, ZNF333, ATP5MG, IFNL1, RCAN3, OR6F1, IDH1, SIVA1, MPZL3, SPATC1, MMACHC, MTRES1, REG4, IFNL2, POLR3E, FXYD5, NAPRT, ICAM4, INSYN1, BLCAP, OR1A2, NAIP, GTF3C6, IL18, RABAC1, OSBPL2, RPL30, HAUS4, PCP4L1, FZD5, MED6, OR6V1, GALNT12, RNF113A, ZNF479, CEACAM19, OGFOD1, NABP1, GDPD3, CXorf38, GSR, ZNF273, MPG, TMEM230, UBE2V1, KRTAP1-5, PLEKHO1, TOMM7, DMAC2, NSG2, MRPS18A, PDC, ST3GAL2, CLVS2, MIB2, ZNF91, AQP11, SLC30A7, HDAC8, TSSK1B, KMT2B, SERPING1, TRIP4, RHOB, BGLAP, KRT3, AIRIM, GOLGA6B, KRTAP20-3, OR1L3, RABEP1, VSIG1, RPL6, PDCD2L, TCN2, ZNF81, STXBP4, MMGT1, KIR2DL3, CD38, ANAPC15, IGF1, POMT1, COXFA4L2, NDUFB8, RPL9, SPATA3, TPCN2, RBMXL1, PLAUR, HOPX, TCL1B, OR2AJ1, ADGRG3, TMEM147, MAGOH, NCR3LG1, CISD2, BNIP1, NOS1, NPHS2, TMEM219, SYN3, QKI, TMEM97, BCL2L13, TSPAN32, TRAF6, TNFSF12-TNFSF13, LYPD6, SH3RF1, PAGE2, CYTIP, FAM228A, ARC, NUDCD2, MAP3K6, SNRPC, TVP23C, PSPN, RAD18, NSMCE4A, UTY, SLC66A1, UNC5A, RHOT2, HSD17B6, CYP1A1, SRRM4, TARM1, CTIF, KRTAP26-1, LCE6A, IDNK, H4C11, ZNF586, PRM2, STMND1, POPDC3, TAF9B, HTN3, B9D2, GDPGP1, LACTB2, RPS2, TCEAL4, VKORC1, THAP1, AGFG2, GHRL, FOXH1, GNRH2, PRR5L, FLT3LG, MAP3K7CL, GPR19, OR5K1, DECR2, TMEM220, ARHGAP11A, RPP25, RNASEK, ZNF239, ZNF639, VASP, SPATA25, ZNF780A, ZNF581, ZNF680, SNRPD3, SERPIND1, ACOT6, ADAT2, ZNF683, GNG2, CELSR3, CEP63, GSTM3, OSTC, FH, TXNL1, LDHD, SMPDL3B, TTC36, ATL2, ARHGAP5, CYTL1, CRLF2, POMZP3, CCP110, EIF4EBP2, CLDN20, CCL17, MTRFR, C4orf33, TFDP3, CXCL12, KRTAP4-8, EVA1C, ZFC3H1, TAL2, AGPAT4, VSTM5, ZNF329, ANKDD1A, FOSL1, C15orf61, DCAF7, ANKRD65, RHOJ, RAP2B, TMEM37, ZNF772, KCNK6, NPIPB11, ZG16B, KEL, SLC9B1, SRP14, CTNNBIP1, ANKRD61, FGF3, APOA4, ZNF524, RAB44, TCAP, MYH4, ZNF519, ACHE, MZB1, CCL20, MINDY1, TXN2, SMIM23, GJB6, UGT2A3, CLPSL1, RGMB, ARL5A, BDKRB1, TRIM74, TTC1, ATP13A4, GAPDH, RPS12, TMEM229A, LGALS9, ZNF561, CLASRP, PHOSPHO1, GNL2, TNFRSF10B, RUMY2, BAMBI, RAB40AL, RNF32, ZNF530, GOLGA6L4, OR52I2, CA14, POTEG, MINDY3, DNAJA1, CHCHD2, C1orf35, PREX1, REEP6, IVL, FAM177A1, KRAS, DAZAP1, TAF1A, NUBP2, PIGF, OR2T1, MYL12A, SERPINB9, FFAR3, MRPL33, CELSR2, GNG12, PTGDR, GUCA2B, TIMCC, SLC22A16, DEFB4B, UBAP2L, SYT10, PYCR2, CTSG, PRKCSH, SLC35G1, PRNP, SPRR3, ABRACL, PPM1E, PCNP, PINLYP, NR5A1, NHLRC3, APOL3, C8orf48, MTBP, HMG20A, ACBD6, CTXN2, ERBB3, FASN, SIGLEC9, HOXC4, STON1, DET1, UBE2L3, MIA, NFE2L3, CELA3A, AMY1C, HLA-F, B3GNT7, ID3, ZNF764, UFSP1, LDLRAD2, HES7, IFNA13, SRPRB, ARL4D, SPMIP2, YY1, TRIQK, MYOZ3, MRPL52, LILRA4, MRFAP1, POLR3GL, VAT1, CLEC18C, UTS2, POLD2, PCLO, RTBDN, BORCS8, GRPEL1, SPMIP8, GNA11, BID, PATE2, NDUFS2, IL6, TMEM60, CEP72, ZNF695, FKBP1C, BTN3A1, NXT2, SCP2, DSCAML1, RNF122, IL5, RPL23, TOR1AIP2, ORC1, HUS1B, MRPS16, CYP2F1, SARAF, PFN3, C3orf52, FASLG, NPM2, CRTC1, RNASE11, CCDC32, IL37, PITX3, SGCB, BRAF, PNOC, CIAO2B, H3-7, ZFP82, ANKRD18A, TMEM176B, STARD5, PRL, WDFY1, TAS2R38, HTR3E, TMA7, CD68, TMEM35B, RTL4, TNFRSF10A, RAB40A, XPO6, LCE2C, CLC, ZNF555, ACTL10, NIF3L1, TMEM134, SMARCB1, KHDC1, CLEC4C, MIDEAS, PROC, GUCD1, FITM2, PCSK1N, S100A10, GLYATL1, SMIM11, IFNK, VAMP5, EXOSC4, DARS2, ZNF514, TMEM62, PNMA8B, SMIM30, C19orf73, SULT1A3, PITPNB, TBX20, FATE1, KRTAP4-7, MAGEA10, TIRAP, VHL, LOXL3, MAP2, ZNF578, NQO2, NMB, OR14J1, RAET1E, TUFM, IL22RA1, CD72, UQCR10, MATN3, CENPM, YPEL3, LGALS14, KRTAP1-1, CCL2, BAG3, C1QL2, EIF2B2, IFNA10, STAP1, AMBN, GPR143, IFI27L1, EMD, CCDC169, MED4, ORAI1, TMEM243, KRTAP3-2, NDUFA12, B3GNT8, ZNF383, IL17C, LMAN2, ARHGAP25, LTBR, GPR25, SAMD1, AP2A2, STC1, HSD11B1, PIK3C2G, CCDC57, HOXC8, H2AC7, VAMP4, H2BW1, ATP6AP2, ATXN7L3B, ZSCAN30, CCDC68, TAF1D, GJA8, PEF1, RLIM, TMEM14C, SENP5, EBLN1, CIMIP2A, CD4, SDIM1, TSLP, NPM1, IL18R1, LCN1, LSP1, C8orf74, ZBED8L, SKIC2, OR6C76, OPA3, DEFB132, PRR35, TRIM49C, CABP4, CYSTM1, KRTAP10-1, TMEM150C, CDKN2D, LY6G5B, RIDA, GCH1, H2AC15, ANTKMT, RPS27, NDUFB5, NAXD, SUSD5, RNF187, KCTD20, CABCOCO1, PPFIA1, OR5D18, PPP2R5B, WDR5B, MFAP5, PDGFA, SYNGR2, LILRB5, GNG4, FST, NFYB, MRGPRX1, MOB1A, TENM1, ZNF850, BTNL2, GNAT1, SAPCD1, NDUFB9, BTNL9, ZNF577, SEMA5B, SFXN3, ROPN1, APOBEC3C, ZNF77, SLC25A34, TBPL1, MSGN1, SLC24A3, TM4SF19, URAD, POC1B-GALNT4, NDUFV3, SLC7A10, RASA4B, PI3, INAFM1, CMTR2, TRIM49, NALF2, TPBGL, AMELY, SNX32, ITGB4, TMEM252, HEXA, KRT32, GPC1, GPKOW, PPP1R35, ACR, AMPH, CHCT1, FARSB, NOAZFP, GPR61, GSX2, S100A1, GPR171, TLCD5, C12orf42, FREY1, MRPL41, FNDC8, FTSJ1, ARL17A, SHFL, TTC19, DAOA, C4orf51, AQP3, HTR6, AGT, FANCF, PDCD10, ACTR1B, DYNLT4, TSPYL4, UBE2V2, KIF18B, MAVS, AVP, HBM, CUZD1, MYL12B, TYMP, ITGAE, EFHD2, SPRYD4, ZFYVE19, HPS4, TMEM11, REM2, MS4A13, SLPI, CRTAM, APLN, SNX20, COTL1, MSMP, COX7B, WSCD2, TRIM37, DPPA5, CNOT8, VCX3A, PTCRA, CNN1, CFAP161, ZNF506, SMN1, NOXRED1, ADARB1, RAB10, CD28, BTLA, RNF135, GPIHBP1, MS4A4E, RHOU, NOP10, KTI12, LYPD3, CDC42EP2, MPDU1, SLC28A3, SEPTIN4, C11orf91, SLC7A8, COMMD1, MRPS5, ARID1A, XRCC4, PAEP, CCNP, PAM16, DEFB115, DDX3X, CLIC3, SEC22A, LZTS1, CACFD1, UGT1A8, ECHS1, OR8B3, ODAM, C1orf226, RGPD1, SPON2, ASCL3, CST1, TRIML1, MSMO1, ANGEL1, C19orf12, PRSS8, SMCO4, GABRR1, TAS2R9, GLT6D1, PRM1, TEKT2, PNKP, GNL3L, DCX, TUBGCP2, GLIPR1, CDCA5, GINM1, NDUFB6, MMAA, DCAF13, TBC1D17, MS4A6A, DEFB127, HAT1, VPS37C, OR51A4, SNRNP48, ACVR2A, HDIP1, DNPH1, H2AC1, GYPE, ZNF260, METTL6, NXF2B, MT-ND6, COQ10B, FBXO38, ECSCR, KCNJ16, BMP7, SNX24, CEBPG, ATPSCKMT, FOXD1, FAM220A, PUSL1, SLC35A2, TPD52, PPP1R1A, KRTAP1-4, CREBL2, SH3BGR, OR5M10, RMND1, SF3A3, CEACAM18, CYB5A, ZNF550, ITIH4, CNTN1, SOX4, APOBEC4, LBH, HIGD1A, UCHL1, PPP1R12C, REG1A, MCIDAS, CIAO1, NHP2, RASL12, LMF1, KRTAP12-1, NCF1, ZNF57, GJB3, SLIT3, PRR23A, NKAIN1, MZT1, HAUS2, RPS4Y1, CWC15, IL21, TPMT, SLU7, HNRNPM, MMP26, UQCC2, EIF2S3B, SMYD5, PPDPFL, XYLT1, TDRD1, CYP3A43, MRPL42, OR5L2, DST, ACYP2, RILPL2, RAB13, ATP6V0D1, HPCAL4, TNIP3, RDH16, HMOX1, POP7, FRAT1, NXNL1, GAL, MT1A, DCD, MLC1, DRAP1, PPP1R14B, OR10D3, PGLYRP1, ASB9, H4C16, ARRDC2, GSTT1, ICAM3, ZNF835, OR2AP1, TMEM212, DRAM1, OR11A1, BCAS1, LDLRAD4, GNG5, SIRPG, IL12A, RRAS2, CAST, GGNBP2, FOXN2, LRP2, ZDHHC4, HOXB7, ZNF441, RAB37, COX11, ANKRD40, ERP27, TIMP4, PGLS, TNNC1, BIVM, FASTKD1, RPS3A, IL2, OR2T8, SLC35D4, FGF21, ZNF285, CSDC2, PPP2R2D, EXOSC8, VMO1, SLC5A5, ZNF563, HYKK, SNRPD1, IFI35, IFNLR1, GDF11, OTUD1, IQCJ, SIRPB1, TEDDM1, NUDT16, MAGEF1, SMG5, ISY1, BMP2, LRRC70, TMEM41B, UBE2E1, EFCAB11, SPATA31A6, TNIP2, PPIA, CCDC60, RDH8, MYL4, PIK3AP1, TIGD4, MUC15, TCF15, WBP2NL, NAA35, TAC4, OR2L8, MTRR, ZNF670, GNG7, CCDC8, CTAGE4, NPVF, HSPA1A, HSD17B1, SPIB, OR2K2, AADACL3, PARP2, RNF167, FCGR1A, CDC42EP5, NT5DC1, LRRC71, DPH2, ARFRP1, EDN2, DRC5, ZNF93, NPY, RAB24, APOD, TSPAN3, BICRA, NPY5R, ENPP2, AQP1, C20orf96, ST8SIA2, PLXNA1, LSM6, OR4D10, SOD1, TFF2, FBXO25, PSG5, DZIP3, ZNRF2, ATP23, CACNA1G, FMOD, RHD, SETD1A, TCEAL1, OR10G6, DYNLT2, IQCF3, FAM217B, SPAM1, VTI1B, OR51F2, B3GNT9, COX6A2, RHEX, GTF3A, TOMM6, SERAC1, VSIG4, CCNO, SIRPA, UFC1, DENND1C, ID2, DNAJC15, CA3, KRTAP3-3, ATP5F1D, RNF125, CDA, SOD2, ZBTB8A, IRS1, LRRC43, ASB18, CS, ISOC2, BCAS4, CEL, CTCF, IGLL1, BOK, SRD5A1, LBX2, DEFB119, DUS3L, FAM187B, CCL11, PMFBP1, MNDA, MPHOSPH8, IMP4, GARIN4, RPSA, TRIM21, DALRD3, MPV17L, FBXO17, FAM228B, SLC16A11, PRR3, NUDT15, CIMIP6, EDN3, RBX1, NDUFS6, FRG2B, AIF1, GABARAP, BOLA3, CCER1, SLAIN1, OR5H14, RHOXF2, S100G, ZNF24, HSPA5, TEN1, OGFR, IL31, OPN1MW2, ANKRD22, ANGPT2, COA5, VSTM2A, AP2S1, OR8J1, COMMD2, H3C13, CH25H, LILRB4, DTNB, PPP2R5D, INS-IGF2, OR2M4, TCTA, GAS1, ITIH2, RCL1, FXYD1, ITGB3BP, MAFG, OR4A15, ALDOC, NHEJ1, FBXO36, OR9A2, SPEM1, DEFB121, TMEM150B, MFAP2, IL36RN, ALPL, CBARP, TRIR, CCL4, IRAK1, HLA-DMB, CD59, ZNF232, RFNG, SPIN4, TCHHL1, MDFI, SH3BGRL, DNAJC17, PGRMC2, GPX3, PPIL3, C2orf72, NAA38, POLG2, TMEM267, SLC66A3, OR6C3, RARRES2, KIAA1210, SRSF12, ATG101, CASC3, ZNF778, ARMH1, ZGLP1, TP53, RPS15, P2RY8, FTL, CRYGD, TMEM88, DAP, SMIM43, DSG3, NPY2R, POLR2H, AMZ2, IFNA21, TSR2, OR2T34, IL17RE, FGFR1OP2, RPL32, AGO3, DDX59, XRCC1, LMO4, GZMH, PSMD7, NTN4, KCNK5, CENPK, RFK, HCAR2, GAS2, SGSM2, SPINK13, TM7SF3, CERS4, METTL27, USP17L22, SIK3, YEATS4, GTF2A2, MAGEB10, PHAF1, ITM2C, SYNE2, DHRSX, AUNIP, TBC1D21, MSC, PLGLB1, CNFN, PTX4, KRT10, SERF2, UQCRH, HEBP1, IRS4, AJAP1, TPGS1, MRM1, AKT1, PLCXD1, OR10A5, HDHD3, NUDT8, PTEN, PSG6, DIRAS3, BTBD16, IQCK, NT5C1B-RDH14, MORN3, ZNF22, GCSH, EVPLL, PRPSAP1, EPB41, LOXL2, PYDC1, C2CD4C, PPIB, ZNF230, WDR48, IKZF1, ASPH, AGR2, GPX8, MARCO, DUSP2, PLAA, PPP1CC, CRISP3, SNN

Column: 12943_2021_1405_MOESM3_ESM.xlsx-mc-gene
Caption: (both for mutation and expression) to all the available genes (~ 18,000) (Additional file **3**)  Additional file 3
Genes (259): ELP2, POLK, ERCC5, CRY2, NCAPD3, SMARCB1, ARID1A, PIAS3, SMARCA4, NSMCE2, RAD51C, TNP1, MCM7, SPO11, BCAS2, DHX9, YBX1, SWI5, POLR2G, NHEJ1, RPS27L, POLH, RRN3, DUT, EID3, PHF3, PLK1, RECQL5, MUTYH, APTX, MSH3, MCM8, NCAPG2, FANCF, ING1, USP48, TGFBR1, FANCB, MAPK14, STAG1, SMC5, POLR2I, TET2, MEN1, UBA1, TIMELESS, RNF168, LIG1, YWHAZ, CRY1, TP53BP1, FANCC, RRM2, MCRS1, COPS7A, BRD7, TERF2, PPP4R2, POLN, CCND3, CTC1, PARP2, MSH2, BLM, TADA3, WRN, POLE3, MSH6, BAZ1A, CUL3, COPS5, UBC, CHD8, PAXIP1, POLR2L, PRIM1, REV1, ARID2, RRM2B, CDC25B, ALKBH1, KAT2A, RPA4, COPS6, EHMT2, ZNF451, BAP1, INO80, UPF1, CDK7, GADD45G, ELP3, CHEK1, RFC1, ACD, XRCC5, DDB1, SMG1, APLF, FANCA, CNOT7, NCAPH, SMC1A, SPRTN, MDM4, POLR2K, PER1, ESCO1, BTG2, POT1, TIPARP, ERCC4, RPA1, ATRX, CBX8, ORC4, RUVBL1, INO80D, POLE2, INO80E, GTF2H4, PIF1, NABP2, PLRG1, SMUG1, NSMCE1, BAZ1B, RBBP6, COPS3, CUL5, RAD23A, UBD, SMC4, SOD1, POLE4, GTF2H5, EYA3, GEN1, RPAIN, TTI1, MDM2, RAD21, AUNIP, RAD51B, PPP6R2, MMS22L, SUMO2, NSD1, PIAS4, GTF2H2, POLB, CCNE1, RAD54B, SMARCE1, ERCC3, CDC6, UBB, TELO2, UBE2I, WWOX, APC, TOP1, CCNO, SMARCA5, ARID1B, XPC, MCM2, ALKBH3, EME1, IGHMBP2, SPIDR, RAD50, UBE2T, CCND1, ORC6, POLR2E, ING3, NHP2, TTI2, CDC25A, RIF1, CHAMP1, MCL1, CCNA2, BRAT1, GAR1, NCAPH2, PARP10, NEIL3, TIPIN, MCM9, TINF2, CCNH, ASF1B, LIG3, VHL, CCNB1, WRAP53, APEX1, DDIAS, TRIM33, EEPD1, EXO1, HMGB1, FANCL, ALKBH2, KDM5A, USP1, MAPK1, DLGAP5, POLD4, MPG, RBBP8, FANCE, POLD1, XAB2, DCLRE1B, YAP1, PPP6R1, RAD9B, TOP3B, MLH3, CHD1, SMC2, UBE2A, SLX1A, EGFR, RDM1, CHAF1A, WDR48, SETX, HINFP, CDC5L, CHAF1B, COPS2, TCEA1, TYMS, FANCI, KDM4C, RFWD3, HDAC10, NEIL2, ENDOV, PPP4C, MVP, ATR, TTK, HMGB2, NCAPD2, DMC1, RFC5, PARP1, POLR2J, ACTR5, TIPRL, RAD51D, H2AX, ERCC8, RAD17

Column: 12943_2021_1405_MOESM3_ESM.xlsx-mc-c
Caption: (both for mutation and expression) to all the available genes (~ 18,000) (Additional file **3**)  Additional file 3
Genes (455): STC1, ZNF595, SH3RF1, SLC51A, POC1B-GALNT4, CTXN2, ZNF585A, TSSK1B, SLC36A3, LOXL2, LGALS7B, DRD3, TTC39A, AIRIM, SLC30A1, RSKR, OR2F2, ACR, DAZL, CA14, VWA7, LSM4, CLIC3, OPA3, CHRM4, SLC35A2, S100A13, DKK2, GNL2, FABP9, PAWR, ARL14EPL, DCX, UFC1, BTBD19, PRDM1, OSTC, TTYH1, SPEM1, KRTAP9-2, MAF1, KRTAP12-1, LRRC43, CEP95, OXCT1, XRCC1, IFT22, PCNP, ACHE, METRN, TRUB1, RGMB, POLR3F, TUFM, SLC22A16, COX11, ZNF285, ST8SIA4, GSDMC, GALNT14, SIRPD, FAM217B, MOV10, BRMS1L, ZNF700, LRRC23, ADH6, QKI, ATG16L2, HSBP1, PDE6D, INTS1, TSPAN3, RPS12, RAET1E, PPFIA1, SLC36A4, TOGARAM2, MTHFSD, CERS4, NUDCD2, ZNF660, C2orf66, DPY30, HOXA10, PRR3, PMFBP1, OTOS, CPT1B, RFLNB, CEMP1, FHL2, RAB36, OR4F17, GPR171, DET1, PRR30, WAS, CD200R1L, TMEM14A, CRTC1, EEF2K, ZNF519, UHMK1, PPP2R2D, HMGB3, MRPL18, PDCD5, PCDH1, STAU1, ETV3, RNF19A, PIN1, CGRRF1, GYPE, BRAF, CUTC, ATL2, TSPYL4, ASPHD2, IKZF5, PCDHGB4, SAXO4, GJB3, KCTD15, LGALS13, UBE2W, WDR18, ZFYVE28, KRTAP4-4, ENPP2, PRPSAP1, GUCY1A1, PLAAT1, LILRB1, MFAP4, GPR152, ELAC1, OSBPL2, HMG20A, SARAF, CD28, GSDMA, PNOC, PGPEP1L, SIAH3, DNAJC15, ZNF138, SPACA7, RUFY2, C1QL2, MAGEF1, ZNF77, ZNF561, SERAC1, VTI1B, ECD, CD109, PDPR, MAP1LC3C, TCP11, MPZL3, ZNF146, SIRPG, CLEC6A, WDR48, FOXL2NB, KLF10, ARID3B, ARID1A, IL17F, ALKAL2, GDF15, INSL4, PDX1, EXOSC6, PRRX1, RAB7A, PLAUR, TAL2, DARS2, CHURC1, TIRAP, ARL17A, MUC21, NAT9, TMEM256, KRT3, AVP, ZNF524, ZNF581, ZNF30, GNA11, AGT, DEFB119, DCAF7, SLC75A1, STON1, KRTAP5-11, WHAMM, LRRC66, ANGEL1, MCTP1, KCNJ13, FOXE1, PPP1R14C, TMEM60, CSDC2, PAGE2, ZNF473, CACNG1, RGPD1, IDNK, HSD17B6, ZSCAN1, SH2D5, TNFSF9, POMGNT2, HES7, PYCR2, MS4A2, ZNF675, ZNF589, ZNF511, CLEC1B, COL10A1, CENPM, TMCO2, CENPL, OR6K6, AOAH, RAB24, GIMAP2, LEKR1, PARD3, HMCN2, SDE2, ZNF273, CEP63, BRCA1, PCDH17, DOCK9, C11orf42, SMYD2, TYW5, TUBA3E, TRIQK, IGLL1, DENND10, TNNI2, SLC8A3, GSR, BGLAP, SPZ1, SPATA3, NOS1, SUOX, MYH10, RPL32, HACD2, TMEM217, STUM, MZT1, SMIM43, ACY1, MAGEB10, BOLA1, IKZF3, WARS1, LYPD6, DAOA, SMG5, RAB3GAP2, CLVS2, IDH1, DTL, ID3, ZNF331, CAPN3, MRPL41, H2AC1, MS4A1, NQO2, FOLR2, RB1, LAMTOR3, PCDHA1, NSMCE4A, DSEL, RNF135, BOK, TSLP, EFCAB14, DGCR6, OR8B4, VASP, NDUFAF4, DPPA2, PKD1, VSIG1, R3HCC1, POLR2H, TMEM203, IGFBP3, FMOD, SHBG, RPL22, SPATA46, RAB2A, SYN3, ZNF239, TLX3, STAG2, TENM2, TP53, GAPDH, ERVMER34-1, SLAMF7, BCL7A, KRTAP21-1, TXNRD3, HAUS1, OR2S2, HDIP1, MRPS30, GGCT, ARCN1, CFDP1, SMAGP, SNRPD1, SLC52A1, HEBP2, CDC37, LEPROTL1, APOBEC3H, SETMAR, NPHS2, HPCAL4, RASA4B, CDC27, IFT25, AKIRIN2, NIF3L1, NAGA, CYSTM1, ZCCHC14, PPM1E, DUS4L, CYREN, GOLGA6B, SEC22A, SMN1, KCNJ10, UNC5A, CLIC5, UTS2, LRRC71, MSGN1, BDH1, GOLGA6L4, DHRS11, VAMP1, TTC36, ARC, SPAM1, DOK1, TRDMT1, SH3TC2, VHL, AGR2, PRPF4, ARL8A, ORAI2, MRPL42, EFCAB3, EIF2B1, PCSK7, PFDN5, RFX3, GJB4, KRAS, OR2M4, KRTAP3-2, HGH1, C8orf74, PTPN23, COMMD1, TAF1C, SLC28A3, B3GNT9, SIGLEC9, ACVR2A, KPNA2, MRM1, SGCB, MAP3K6, ZNF699, PXK, ZNF850, GDF5, LSM6, RAB8A, SSX1, PDC, DPPA5, BCAM, FTL, TSPAN19, RPAIN, ZFP36L2, SERTAD2, FRMPD1, NDUFS6, SEL1L3, EIF2B2, MS4A6A, COX6B2, TMA7, ZNF587B, MAGEA10, OR2T1, CCT8L2, HYAL3, KRTAP4-8, NTN4, CDA, CIMIP6, ITGB4, DTX4, PPL, GHRL, GLT6D1, COA3, NFATC3, YPEL3, PRXL2C, POPDC3, AIF1, ELAPOR1, SBF1, MT1G, RAD51AP1, POLD2, NHEJ1, PRND, H2AC7, ZNF776, GPN2, ABCA8, MRPS21, NDUFB5, AP4E1, IKZF1, ATP12A, UTY

Column: 12943_2021_1405_MOESM1_ESM.xlsx-er-c
Caption: For intuitive data browsing and visualization we built an R shiny [3**1**]  Additional file 1
Genes (523): POLR2F, SMC2, PRPF19, PPP4R2, POLQ, CNOT7, TERF1, LMNA, CUL4A, TOP3B, SMG1, XRCC5, PIN1, DYNLL1, KAT2A, PNKP, PRKDC, DHX9, XRCC1, ORC4, MSH3, RAD52, TDP1, SMG6, DUT, MASTL, ENDOV, PPP6C, UBA2, UBA1, RFC4, TRIP13, SMARCD1, PHF3, REV3L, PER2, UBE2B, VHL, TREX1, XRCC6, SMARCAD1, POLR2I, SMARCAL1, UNG, BRCA2, SMC3, TADA3, POLA2, ATRX, COPS7B, HES1, INO80E, LIG4, BARD1, RRM1, SETX, NHEJ1, DMC1, RFC3, MCM2, HINFP, HUS1B, RMI2, MLH1, CHAF1A, FH, EME1, MAPK1, AKT1, TIMELESS, RAD18, XAB2, ERCC2, HDAC2, SPRTN, EGFR, MSH4, RNF8, CDC25B, FANCB, APTX, CSNK1D, NSMCE2, RAD51B, POLL, SETMAR, NIPBL, ZRANB3, PCNA, DBF4, XRCC4, CDC25A, FEN1, RECQL5, SUMO3, MAD2L2, RAD50, RUVBL1, RPA2, CENPS, PMS2, CDC6, PLK1, SMARCA2, CUL3, UBB, POLG, NFRKB, RECQL, RPA4, CHEK2, TICRR, CHAF1B, POLR2G, POLG2, MMS19, CIB1, CCND1, DNTT, PALB2, ALKBH1, CHD8, RRM2B, UBC, CCAR2, NSMCE1, MVP, BCAS2, ARID1A, PAXIP1, CCNB3, ATRIP, SUMO4, PHRF1, NUDT1, NSMCE4A, BRAT1, TP53, BTG2, TIPARP, MLH3, CDK2, ATM, H1-0, GTF2H1, PPP6R2, HUS1, APC, DDB1, POLN, SLX4, VCP, ACTL6A, CRY1, CDKN2D, GTF2F2, FAN1, UPF1, SMC4, DAXX, STAG2, EIF1AD, RFC5, CCNC, CHRAC1, RAD54B, CCNH, NCAPH, UBD, BUB1, FANCL, GEN1, FHIT, DLGAP5, NFATC2IP, MAPK14, UBE2T, POLR2K, PARP3, PIAS1, SAMHD1, LIG3, TTI1, CHEK1, MDM2, POLR2H, SMARCA5, RFWD3, USP48, SPIDR, PPP6R3, POLM, TEN1, ASF1B, RAD9A, GINS1, PARP4, BRCC3, SMC1A, RPA3, AMN1, ERBB2, WEE1, MDM4, TGFBR1, IGHMBP2, PER3, ATR, GTF2H2, HELQ, MDC1, MGMT, RAD9B, CDC5L, FANCC, KDM5A, KDM4C, UBE2V1, NOP10, PDS5A, STK11, NEIL3, MCM8, POLI, NABP2, PHF11, APLF, RBX1, SMARCE1, SOD1, MUTYH, COPS7A, SON, EYA3, TINF2, TOP3A, H2AX, RTEL1, RNF168, EME2, MEN1, TOP2B, ZNF451, APEX1, COPS6, PIAS4, ARID2, TERF2IP, PPP4C, HFM1, KAT5, CRY2, GADD45G, NCAPD2, GTF2H3, LIG1, USP1, ZSWIM7, DICER1, TOP2A, XPC, DCLRE1C, RAD51C, ERCC3, POLA1, ANKRD28, TCEA1, TFPT, ERCC8, MNAT1, RUVBL2, BAZ1B, COPS2, CDKN2A, ANKRD44, NCAPG, ELP2, PELO, TTK, NCAPH2, POLR2J, NAIF1, DNMT1, SMC6, XPA, COPS3, RAD17, NTHL1, SMARCB1, PARP2, HDAC10, DCLRE1A, POLE2, PER1, DDIAS, SMARCC1, POLR2L, ERCC5, CHAMP1, POLR2A, ACTR5, CLSPN, UVRAG, RAD23B, INO80D, ING1, MPG, GADD45A, HLTF, NEIL1, PRIM1, MCL1, APEX2, MMS22L, POLK, POLR2D, PARP1, TOP1, DKC1, TOPBP1, CLK2, RMI1, NSD1, TERT, RECQL4, MCM9, GTF2H5, NHP2, HMGB1, ATF2, NCAPD3, POLH, ERCC4, ABL1, TDG, EXO1, FANCG, MSH5, TP73, HMGB2, CDKN1A, TCP1, PRMT6, MCRS1, PDS5B, CCNA2, SIRT1, NBN, RFC2, TRIM33, CDCA5, PIF1, STAG1, ANKRD52, BRIP1, XRCC2, PRKCG, INO80B, RRN3, RAD1, SMARCA4, RFC1, RAD23A, GPS1, RDM1, CCNO, ATXN3, FANCI, TERF2, BAZ1A, WRN, ALKBH3, TRIM28, SWI5, PPP4R4, POT1, TIPIN, PARG, SMC5, IP6K3, RASSF7, CHD1, YWHAZ, BRD7, DCLRE1B, CCNB1, TET2, TYMS, ODC1, CCNA1, UHRF1, UBE2A, POLD4, POLD2, ORC6, CDK4, ASF1A, KAT6A, RNF4, MTOR, ACD, MSH6, RAD51D, PPP4R1, ERCC6, RPAIN, UIMC1, DDB2, GTF2H4, ALKBH2, FANCA, MUS81, INO80C, TELO2, FANCF, GAR1, POLD3, YBX1, CCND3, PARPBP, EIF2A, FANCD2, DDX1, TONSL, FAH, POLE4, SMARCC2, POLE, REV1, SMC1B, ACTR8, RPS27L, TEP1, EYA1, POLR2C, SLX1A, KDM2A, SUMO1, CCNE1, MCM7, ESCO1, POLR2E, POLR2B, RIF1, EEPD1, INO80, PPP6R1, SFR1, TLK1, DDX11, CTC1, H2AZ1, WWOX, POLB, WRAP53, ORC1, NABP1, ELP3, DNA2, CETN2, STK24, EHMT2, TREX2, WDR48, OGG1, UVSSA, TIPRL, BLM, MSH2, COPS8, RBBP6, ARID1B, XRCC3, DDX10, UBE2V2, TDP2, RAD21, SLX1B, COPS5, TNKS, CSNK1E, RBBP8, POLE3, RAD54L, BRCA1, FANCM, CCND2, CBX8, PMS1, RAD51, YAP1, UBE2NL, PARP10, NPM1, TP53BP1, SUMO2, RRM2, PIAS3, FANCE, UBE2I, EID3, COPS4, PLRG1, POLD1, NCAPG2, BAP1, SHPRH, UBE2N, CCNB2, MBD4, AUNIP, CDK7, NEIL2, PIAS2, RPA1, SMUG1, TTI2, ERCC1, ING3, CUL5, MYBBP1A, PBRM1, MPLKIP

Column: 12943_2021_1405_MOESM1_ESM.xlsx-eg-gene
Caption: For intuitive data browsing and visualization we built an R shiny [3**1**]  Additional file 1
Genes (472): FANCF, KDM4C, POLE4, SUMO2, PIF1, PHRF1, WEE1, ORC4, TGFBR1, EIF1AD, EHMT2, CCNH, MBD4, USP48, TINF2, CDC25A, GTF2H3, NABP1, DICER1, SMC3, UBA1, POLA2, HMGB2, ATXN3, PPP6R3, EGFR, PRMT6, PHF3, HFM1, POLR2H, EIF2A, DKC1, ALKBH2, XRCC4, AMN1, RIF1, ACD, PPP4R4, TDP1, CHEK1, ARID2, NCAPG, RRM2B, RAD50, PPP4C, SMUG1, MLH1, POLR2I, MLH3, UPF1, RRM2, COPS4, RAD23B, PPP6R1, STAG1, UVRAG, DHX9, PER2, USP1, FAH, TOP2B, MPLKIP, UNG, TNKS, SFR1, REV3L, MAD2L2, FANCL, KDM5A, MCRS1, POLE3, TADA3, HUS1, NCAPH, EME2, FANCD2, PALB2, ESCO1, TOP3B, NOP10, EID3, PDS5B, CCNB1, MUTYH, NHEJ1, ING3, STAG2, APLF, H2AX, RBX1, MSH3, ASF1A, MDM4, TRIM28, TEP1, SMC1A, ERCC2, INO80C, EEPD1, MAPK14, REV1, POLE2, POLI, ACTR5, RRN3, ATRX, PBRM1, POLG2, APTX, RNF4, MCL1, CCND2, CIB1, HUS1B, FANCE, BRCC3, CLSPN, PELO, RAD23A, POLR2L, KAT5, TNP1, ORC6, VCP, ALKBH3, ANKRD44, CRY1, POLN, SETX, MSH5, RNF168, GTF2H5, DMC1, TERF2, DAXX, NABP2, CHRAC1, ANKRD28, FANCI, RFC1, BAP1, TEN1, CTC1, POLD3, CHD8, AUNIP, RFWD3, SMARCB1, RUVBL2, RMI2, TOP3A, PRPF19, ERCC6, SWI5, CDKN1A, TONSL, RFC2, MDM2, CUL4A, RPAIN, COPS7A, VHL, ZNF451, PIAS4, ALKBH1, TTI1, HINFP, MEN1, DCLRE1A, SPRTN, RMI1, YWHAZ, CBX8, INO80E, PIN1, MCM9, INO80D, GAR1, TERF2IP, PARP2, PER1, ELP2, SMC5, CCNE1, TCP1, RRM1, ING1, RAD1, TREX2, GTF2H1, BRAT1, TRIM33, DCLRE1B, TTK, CSNK1E, POLE, COPS5, HDAC10, CNOT7, SUMO3, FAN1, UBE2B, UIMC1, RAD52, DNTT, KDM2A, SMARCE1, SMARCC1, XRCC3, BAZ1A, TOP2A, XRCC5, POT1, GTF2H2, RAD54B, CENPS, TERF1, H1-0, PARP4, UBE2V1, HDAC2, POLR2G, NSMCE1, RECQL, TOP1, SMARCAL1, TIPRL, HELQ, PCNA, UBB, ERBB2, CUL5, WRAP53, GTF2H4, CRY2, TP53BP1, CDC25B, MGMT, LIG1, ARID1B, SAMHD1, FANCB, CDK2, CCAR2, PARP1, STK24, BAZ1B, CCNC, XPA, FANCA, PPP6C, EME1, BRIP1, PNKP, UBC, UBE2I, YBX1, RAD54L, FH, GADD45A, FANCG, DBF4, APEX2, WRN, COPS3, UBD, CCND1, POLR2E, ZRANB3, BLM, CLK2, PHF11, LIG3, NPM1, BRCA1, MUS81, RAD51D, SETMAR, POLR2C, NSD1, PPP4R1, TICRR, RAD9A, CDCA5, PIAS2, CCNB3, DDX11, ANKRD52, CDC6, RPA3, BCAS2, ABL1, GPS1, PPP4R2, SUMO1, SMC2, APC, NTHL1, XRCC2, DNMT1, CCND3, MYBBP1A, DYNLL1, ODC1, SMC6, NSMCE2, EXO1, H2AZ1, COPS2, SMARCA5, DCLRE1C, RAD17, NSMCE4A, ACTR8, COPS7B, CCNA2, XAB2, AKT1, PMS2, TIPIN, POLL, CCNA1, TTI2, TDG, PPP6R2, CHAF1A, RAD51B, SMARCA4, MCM8, GADD45G, FANCC, RFC3, NCAPD2, UVSSA, SMARCAD1, NEIL2, SMARCC2, NFATC2IP, GEN1, SMG6, UBE2V2, PDS5A, UBE2A, ERCC5, NIPBL, POLD2, RAD51, RASSF7, SMC4, RBBP6, CHD1, POLA1, IP6K3, POLR2K, TCEA1, ERCC3, TIPARP, NHP2, PIAS3, POLQ, TERT, KAT6A, RFC4, CDC5L, MCM7, PMS1, MDC1, TELO2, PINX1, WDR48, LIG4, SUMO4, SMARCA2, POLH, SPO11, FEN1, SOD1, SLX4, SMG1, MVP, MSH2, SMC1B, RAD51C, RPS27L, ACTL6A, TYMS, NEIL3, OGG1, PARP3, DDB1, MMS22L, SPIDR, UBE2T, PER3, FANCM, NEIL1, MSH4, COPS6, POLD4, TREX1, TP53, MTOR, MASTL, PARP10, PAXIP1, ERCC4, BTG2, XPC, TRIP13, ARID1A, BUB1, MNAT1, COPS8, POLB, NCAPG2, KAT2A, ZSWIM7, TIMELESS, CDK7, ATRIP, ERCC8, ATF2, XRCC1, SLX1A, CETN2, MMS19, CUL3, TET2, IGHMBP2, INO80B, TDP2, LMNA, ENDOV, BARD1, CHEK2, PIAS1, RAD18, DDIAS, DDX1, RDM1, ASF1B, MAPK1, PLK1, POLM, CDK4, SIRT1, RPA1, NUDT1, NCAPH2, HMGB1, BRCA2, TOPBP1, CDKN2D, SMARCD1, CSNK1D, YAP1, CCNO, POLG, DLGAP5, STK11, RTEL1, ERCC1, INO80, UBE2N, POLD1, ELP3, GTF2F2, POLK, RUVBL1, APEX1, RNF8, MCM2

Column: 12943_2021_1405_MOESM1_ESM.xlsx-eg-c
Caption: For intuitive data browsing and visualization we built an R shiny [3**1**]  Additional file 1
Genes (492): NEIL1, ERCC8, ING1, PHF11, POLG2, SUMO2, INO80C, PBRM1, MCRS1, UBA2, KAT2A, APEX2, BTG2, GADD45G, RPA3, WWOX, RUVBL1, ODC1, MLH3, RAD52, GINS1, PPP6R3, UBE2I, DHX9, UBE2A, RAD54B, MAPK1, TLK1, TP73, TOP2A, WDR48, PAXIP1, ATR, ZRANB3, MSH4, PIAS3, EIF1AD, DNA2, RRM1, ALKBH1, UBE2V2, PER3, DMC1, BAZ1A, MTOR, ELP3, EIF2A, GAR1, SMARCE1, DLGAP5, TIPRL, ORC6, POLR2L, ERCC6, POLD2, XRCC5, POLR2G, CTC1, AUNIP, ANKRD28, RBBP6, MASTL, RMI1, PARP2, PARPBP, MSH2, SLX1A, GADD45A, NEIL3, TIPIN, SMARCB1, GTF2H1, NCAPH2, ACTR5, GTF2H4, MCM9, POLD4, TREX2, NCAPH, TOP1, RAD1, RAD51C, RFC2, POLR2H, EYA3, UBC, POLR2C, NSMCE2, SLX4, CIB1, PRIM1, RAD23A, PRKCG, ESCO1, MVP, MAPK14, FANCM, CBX8, RFC1, NABP1, TP53, APTX, TICRR, MPG, COPS5, RAD51B, INO80E, NABP2, POLE2, XRCC1, YBX1, PIAS2, CLK2, UPF1, TREX1, UBE2V1, GTF2F2, RRM2, PIF1, SETX, PARP3, IP6K3, CHEK2, PER2, SOD1, DBF4, RDM1, ZSWIM7, CDK7, XAB2, DYNLL1, BRIP1, BRCC3, ATRIP, DDX1, POLR2B, PPP4R1, POLE3, DDB2, MMS19, OGG1, SMC1B, DKC1, COPS3, POLR2D, CCNA1, FANCE, CNOT7, ORC4, INO80, POLB, MPLKIP, BUB1, EEPD1, FH, CCNA2, INO80B, RAD23B, RTEL1, POLD3, POLE4, CDCA5, LIG3, RECQL5, RUVBL2, RECQL, GEN1, POLQ, YWHAZ, SMC3, CENPS, ACD, DCLRE1B, NUDT1, APLF, TGFBR1, ING3, CHEK1, TTI2, SIRT1, TDP2, PMS2, ASF1B, CUL3, CRY1, RAD17, STAG1, PPP6R2, TIPARP, PALB2, HDAC10, TEP1, DNMT1, POLN, TONSL, UBE2B, RFC3, POLE, USP1, ERCC3, TERT, PPP6R1, NTHL1, BRCA1, BLM, RRM2B, UVSSA, CDK4, KDM5A, HDAC2, MBD4, PIAS4, EYA1, PDS5B, PRKDC, PER1, BRD7, PARP10, WRAP53, MLH1, NOP10, KAT6A, SMUG1, SON, SMARCA5, TADA3, ALKBH2, NCAPG2, CSNK1D, RFC4, CHRAC1, TTI1, CDKN1A, REV1, CCND1, COPS2, NEIL2, ACTL6A, RRN3, MAD2L2, CDC6, NCAPD3, HES1, STAG2, COPS8, UIMC1, CCNB1, PARG, RECQL4, MCM7, SPIDR, ATF2, CHAF1B, PIN1, RPS27L, TTK, PDS5A, GTF2H5, PPP4C, CDC5L, SHPRH, POLL, CHAMP1, POLR2K, EME2, POT1, RAD9B, HMGB2, CCNC, RPA1, CUL5, SMARCAL1, POLH, MUS81, EME1, SFR1, RBX1, DICER1, RAD21, PMS1, BRCA2, MEN1, RAD51, TOPBP1, PLRG1, POLI, PRMT6, TDG, GTF2H3, ATXN3, POLM, ERBB2, HFM1, NAIF1, MDM2, RPA2, TRIP13, ERCC2, ERCC5, ELP2, SPRTN, COPS7A, CDKN2D, NBN, HLTF, NCAPD2, IGHMBP2, FEN1, TP53BP1, LMNA, XRCC4, RAD18, AMN1, TCP1, EGFR, HELQ, MCM2, PARP1, UBB, UHRF1, NHP2, SMARCA4, NCAPG, VCP, PPP6C, POLR2A, SUMO4, USP48, CETN2, SMARCD1, TDP1, RAD51D, MYBBP1A, FANCD2, HMGB1, POLR2J, VHL, CHAF1A, CCND2, ACTR8, HUS1, POLA1, TOP2B, SMARCA2, PNKP, RPAIN, CSNK1E, POLR2F, CDC25B, KDM2A, WEE1, POLR2E, NIPBL, RNF168, H2AZ1, PELO, RNF4, ASF1A, UNG, CCNB2, POLD1, NFATC2IP, UVRAG, CDKN2A, PRPF19, UBA1, XPC, SMARCC1, SUMO3, ARID1A, CRY2, CCNH, HINFP, DCLRE1A, RMI2, SLX1B, CUL4A, H1-0, CCNB3, GTF2H2, SMC4, XRCC6, FAN1, TCEA1, DDIAS, ERCC1, RASSF7, BAZ1B, TELO2, COPS6, EXO1, MMS22L, CHD1, FANCB, FAH, BRAT1, CHD8, HUS1B, SWI5, YAP1, STK24, NPM1, CDK2, ANKRD52, POLR2I, COPS4, RIF1, ERCC4, DDX10, BCAS2, LIG4, UBE2T, MSH3, DDX11, NSMCE4A, PCNA, TEN1, SMC1A, NSD1, SMARCAD1, ABL1, CCNO, DCLRE1C, CCNE1, PARP4, MSH6, WRN, NFRKB, DAXX, MCL1, TERF1, TFPT, FANCF, RAD54L, EID3, SMC6, REV3L, MGMT, RBBP8, KDM4C, TOP3A, ENDOV, TYMS, RAD9A, RNF8, UBE2N, MUTYH, DUT, KAT5, NSMCE1, CCND3, APC, ARID2, TINF2, XPA, SMG6, TIMELESS, AKT1, SETMAR, STK11, MDC1, ALKBH3, RAD50, ATM, POLG, SAMHD1, FHIT, SUMO1, TNKS, TERF2IP, DNTT, APEX1, BAP1, INO80D, ARID1B, TRIM33, NHEJ1, MSH5, ANKRD44, BARD1, FANCL, CDC25A, H2AX, POLK, TET2, MNAT1, PIAS1, XRCC3, FANCC, GPS1, LIG1, MCM8
